Paper: PMC7888259
Gene lists read by software from the paper's tables and supplementary files (Rummagene). Names were converted to human gene symbols, whatever the organism studied; row order is not kept.

Column: Table_1.xlsx-Article_4-Unnamed_14
Caption: Python script, the gathered data was cross-checked against matching sequences in our datasets. In **Supplementary Table 1**  The file contains all data from the literature search. Each sheet represents one article and contains the original data extracted from the article alongside every matching sequence in our data as provided by our algorithm  Click here for additional data file
Genes (25): S100A9, TRPC4AP, UMOD, HBD, CTSA, PRIMA1, SNX9, COL9A2, PLAA, COL3A1, APOA4, CUX1, PCDH12, FGA, FREM2, COL8A1, MYL3, ICAM5, ATG12, H2BC12, MUC12, FXYD2, COL1A2, COL4A5, COL1A1

Column: Table_1.xlsx-Article_6-Unnamed_7
Genes (11): HOXD3, KRTAP5-11, COL1A2, FGA, HUWE1, NABP2, DSG4, UMOD, NBEAL2, TAMALIN, COL11A2
